Gene lists read by software from the paper's tables and supplementary files (Rummagene). Names were converted to human gene symbols, whatever the organism studied; row order is not kept.

Genes (847): RGL4, PHC2, KCTD15, CCR2, FPR2, WSB1, VNN1, PELI1, GFOD1, CHD7, KLHL2, ETS2, RESF1, LY96, SLC25A44, ST6GALNAC3, ROPN1L, CTDP1, DHRS12, KIAA0040, EXOC8, RAP1GAP, TSPAN16, ACTN1, SPACA6, H2BC4, EPB41L2, RALB, DPY19L3, PIP4P2, C7orf25, CA4, CYBB, KNDC1, ELMO2, PPP1R3B, ADAP2, CHIC2, SLC29A1, CHRNA10, ORAI2, MSRB3, TMED8, KLHL8, KCNC3, KLF9, OMG, COQ10B, C10orf105, UBE2E2, AGFG1, ERV3-1, RAB44, PRUNE2, IQGAP1, RAB34, DNAJB9, CPNE5, YOD1, MAPK1, ZNF438, VMP1, MPZL1, PCDH9, KCNJ15, MXD1, LTB4R, TET2, CDH26, COL9A2, KLLN, ITPRIP, ALOX5AP, SIPA1L2, GPBAR1, IMPA2, MAP2K6, C1RL, MCL1, ANKRD22, AMN1, UBE2J1, OSBPL1A, LRRC37A3, IFNAR1, FGD4, KAT6A, JUP, ZNF107, CNEP1R1, IRAG1, NLRC4, VSIG4, KLHL15, RPS6KA3, SERPINA1, TRIM22, FCRL1, TSPAN2, GABARAPL1, ZNF844, SRGAP2C, ZMPSTE24, CD163, BTG2, SAP30, FRAT1, DHRS13, FSTL1, FAM110B, PHACTR1, TPK1, PLBD1, PELI3, PLAAT1, LRWD1, MLXIP, KIAA0319L, SMPD3, IFI16, FKBP5, BCL3, CREB5, PREX1, DAPK2, NOXA1, PPP1R3D, MACIR, ASPH, HS3ST3B1, RAB7A, THBS1, MBD6, IL17RA, LYZ, SLITRK4, DICER1, ADGRE2, CPAMD8, SRGN, ZBTB37, DENND3, HP, CALM2, PYGL, CD300E, SLC22A1, SBNO2, NIBAN1, PDZD8, CD55, LPAR2, SLC46A2, KCNJ2, S1PR3, DUSP1, CDK5RAP2, NDEL1, ZNF445, ARL11, ACSL1, UPP1, CD93, ITGA7, NRBF2, ELF2, LRG1, DGAT2, RBP5, JPT1, MYL9, RSPH9, BAHCC1, HEATR5A, USP10, TXNIP, IER5, BCAM, MAP3K5, TSC22D3, EXOC6, LOC400499, VCAN, NFIL3, PHF21A, RIN2, PXK, HSPA1A, FAM53C, SEC14L2, PYGM, CD33, PRKCE, TFEC, SLC36A1, ZNF354A, KIAA0232, TNFAIP3, OSTF1, AQP9, SLC26A8, IL1RAP, TMEM91, CDKN2D, SOX4, RFX2, ALDH1A1, PLK2, FLOT2, TMX4, ALOX5, STK16, KIF27, SHROOM1, TSPAN4, PGGHG, KLF6, VAPA, NUMB, TBC1D30, HSDL2, MLLT1, DISP2, ANKRD28, DDX60L, C3orf62, KBTBD6, CPD, CDKL5, CKLF, SH3GLB1, PADI2, PER1, MEF2A, PF4, ENTPD1, KBTBD7, ATP6V0E1, CPVL, ECHDC3, NGFR, RASSF2, CAMKK1, CARD6, MYBPC3, IRAK3, SMAP2, TRIB1, STX3, TLR8, NTNG2, MEGF6, ANXA3, RABGEF1, S100A8, RGS2, SORT1, ATF6, SESN2, ZFP36, P2RY2, TANC2, LIPN, LILRA5, SLC6A6, GAB1, CDADC1, TMEM119, TNF, ST3GAL4, SULT1B1, IL4R, LAT2, FNIP1, RP2, TXN, BEST1, SLC35E3, LIN7A, ARHGAP24, ZNF776, GYG1, HRH2, RNF175, TUT7, RELL1, VPS9D1, HERC3, ITGA2B, KLF4, TPCN1, DNTTIP1, PLXNC1, PLXDC2, IMPDH1, RIT1, LMTK1, CCNG2, SLC37A3, ABTB1, RMI2, LMNB1, APH1B, POR, ARLN, FZD1, RBPJ, GLT1D1, CHSY1, RGS18, VSIR, SPRY1, SLC22A4, STAG3, SKIL, REM2, ATP11A, STAT3, PRSS36, NATD1, PRKDC, IL1R2, MAP4K4, CASP4, HSPA1B, MSL1, SNTB2, ARG1, CSRNP1, CHUK, POC1A, TG, FLT3, SH3BP5, SSH2, IQCN, SLA, ABCA1, LPCAT3, ASGR1, TGFBI, ASAH1, COL7A1, CATIP, TTYH3, EIF2AK2, ITPKC, UBALD2, TBC1D8, AZIN1, ZNF586, TMEM185B, VASH1, DOCK5, CFAP92, TFPI, SHTN1, BCL2A1, MMP25, TLR5, RLIM, RNF149, RPGR, CD4, IGF2R, ZNF429, ANGPT1, MTARC1, HEBP2, STAB1, NEDD9, MAK, HLX, MKNK1, HNMT, FLOT1, PFKFB2, IRF2BPL, SDCBP, PGD, PTPRJ, MSRB2, OAF, TGFA, TDRD9, CLEC18A, ATP6V1C1, ZNF281, NFAT5, JAK2, KDM7A, CEP170B, AGO4, MXD3, HDAC4, APOBEC3A_B, CD300LB, MCEMP1, RNF24, SYCP2, CSF3R, HGF, INKA2, CST7, IL18R1, JDP2, LAMP2, CYTIP, NRROS, MTMR11, LRP1, PLD4, PECR, GRB10, SVIL, ANKS1A, ACSL4, CD300C, SPNS3, BAZ1A, FSD1, CCDC71L, RYBP, CEBPD, MGAM, RUSC2, SEC61A2, MAPKAPK2, ADAM17, MPZL3, DIP2B, CYBRD1, LRRC70, AVIL, P2RY13, FOXP1, CCDC126, VNN2, NSFL1C, BTBD19, CD36, UGCG, KDM6B, UBE2H, QTGAL, SERPINB1, SLC16A3, HAUS4, GK, THBD, ATG16L2, SCN1B, SLC22A15, ZNF33A, ORM1, CYSLTR2, IDI1, CAMK1, SLC9A8, IL18RAP, S100A12, ITM2B, TMEM272, HBG2, IFT56, NQO2, CCDC17, SAT1, SLC49A4, FNDC3B, ATP9A, NME8, IGF1R, STS, ROCK1, EXTL3, LRP6, JMJD6, ERN1, RILPL1, SLC2A3, TP53INP1, IRS2, P2RX7, TTYH2, GAS7, FOS, CD58, NLN, RAB32, SLC9D1, JAK3, ADM, UPF1, NECTIN2, CSF1R, HPGD, DYSF, PCNX1, MPEG1, MANSC1, KLF7, SLC37A2, SORL1, CPED1, PAQR6, CR1, PFKFB3, ADGRG3, DSC2, TREM1, TBKBP1, GATA2, TLR6, DOK3, TOB1, CCNJL, E2F3, YIPF1, C1R, FEM1C, CD59, KIAA0825, SPOPL, PCTP, CDKN1C, ARHGAP26, PADI4, CYB5R4, SOS2, ARID3A, ADAMTSL4, AGTPBP1, TIAM1, CHKA, LCOR, PLXNA2, SLC2A6, CYSTM1, RSBN1, NUDT16, ARHGAP19, MSL3, TTN, DNAJB5, LHX4, TMEM260, TENM1, S100A9, NDUFB3, GAS2L1, MYCL, MAN2A2, MPP7, FADS1, SLC40A1, SH3RF3, MTMR3, RPS6KA4, NAMPT, KIF1B, ZNF230, ECE1, NCF4, CDK18, PROK2, MTHFS, COL8A2, F5, SPOCD1, CLMN, ENTPD7, HIPK3, ADAM19, ORM2, NIBAN2, LILRA6, WDFY3, ARID5A, STEAP4, LILRB3, S100A11, SIRPB2, PPP1R12B, ABHD5, CNIH2, CREBRF, FAM217B, GPR162, APMAP, ZNF516, TP53INP2, TLE1, EVI2B, PLIN5, MBOAT2, DPYD, CYRIB, PRR13, CARD9, SLC45A3, FCHO2, IQSEC2, NLRP3, TLR1, MAP1LC3B, SLC19A2, CD86, TCAIM, CHST15, OSM, RNF141, TMEM165, GMFG, TREML2, LRP10, FHIP2A, DCP2, CTBS, SIRPA, PARP4, LY6G6F, ALPK1, ARHGEF40, HIPK1, IFNGR1, ZFYVE16, CSGALNACT1, RNF144B, AIFM3, SPATA6, TLR4, TMEM71, ALPL, TSEN34, IL1R1, ITIH4, GPR27, AIM2, PLK3, PACSIN2, SRGAP2, RAB43, PGS1, ASPRV1, LINGO3, CEACAM1, ZNF703, TMCC3, MAPK14, USP32, REPS2, ENG, SPATA2L, MAML3, AFDN, GADD45A, PPP4R2, CYP1B1, CELF2, RALGAPA2, RAB36, MFN2, STXBP5, PLXNB2, SLC15A4, PSTPIP2, PAPLN, ADCY4, TRIQK, SKAP2, NAGA, TM6SF1, SLC11A1, PPL, CPEB4, FKBPL, STAT5B, NFAM1, ZNF93, RASGEF1A, LAMTOR5, RTN3, CKAP4, NARF, CEACAM4, PEAK3, NLRP6, RNF146, HAL, VIL1, LIMK2, LAP3, IFITM2, QTMAN, PHTF1, MCTP2, PEA15, NT5C2, PPBP, DHRS9, SLC12A6, TMLHE, AP5B1, GNG11, UBE2B, GAB2, FKBP9, ZBTB16, KIT, GPR141, FAR2, GPR160, B4GALT5, MIDN, TECPR2, SAMSN1, NABP1, RAB3D, CAMKK2, FOXO3, FPR1, PHF13, F2RL1, SOCS3, ABCG1, ERGIC1, DNAH17, GSTO2, HK2, ARHGEF10L, MEGF9, STK17B, TBC1D14, MYOF, SEMA6B, MMRN1, ROM1, CEP19, CAB39, HCLS1, B4GALT4, ARK2N, EPAS1, IL13RA1, COQ8B, ITPRID2, UBXN2B, PLSCR1, GCA, TLR10, PPP4R1, FBXO33, CYP2S1, PXYLP1, SRPK1, LOXHD1, FCGR2A, FUT7, CDC123, PLCL1, TRIM27, WWC3, TMEM120A, GRAMD1A, RIPOR2, PLIN4, CYFIP1, CRISPLD2, BASP1, EFHC2, RFX3, IL6R, CEBPB, SIRT5, CMTM6, VWA8, BCL6, HBG1, CFAP45, SLCO4C1, HAPSTR1, DGKH, LRRK2, RAB33B, FOSL2, NAIP, TP53I11, IL17RC, SELL, CNTNAP3, IFRD1, TIAM2, CDK5R1, MYH10, PPP1CB, TRIM25, RNASE6, MSRB1, EPB41L3, BCAT1, FCAR, STIMATE, PTEN, SRGAP2B, TPST1, LITAF, ATP11B, FURIN, SLC8A1, IPMK, ADAM15, HYCC2, OLIG1, TLE3, INSR, RBM47, LRRN2, MDM2, SLC12A9, ACVR1B, ZNF552, KDM4B, CLEC4D, HMGB2, KNSTRN, TLR2, CAMK1D, CLEC4E, SUSD2, USP15, NUDT5, TUBA4A, SPTLC2, GNAQ, GCSAML, XPO6, PFKFB4, VSTM1, CSGALNACT2, ERLIN1, KAT8, CFLAR, UBE2D1, PJA2, ZNF385A, CC2D2B
Column: 12935_2024_3412_MOESM13_ESM.xls-Table_S1a-Table_S1a_List_of_DEGs_identified_in_unpaired_comparison_all_subjects_n_927

Genes (1100): SCARB2, C2CD2, LOC400499, ARK2N, DGKH, GSTP1, ADA2, CARD9, HCK, IFITM2, SLC1A3, CPD, IDI1, CD300LB, ARL11, UBE2B, TRPM2, RLIM, HYCC2, CHN2, SNX13, CEACAM1, PXK, CSAD, SPATA13, LAMTOR5, RSBN1, ORAI2, WBP4, SLC45A3, RIT1, CARD6, FLOT2, IVNS1ABP, ARMH2, HCLS1, KBTBD6, CSRNP1, SRGAP2, TMEM272, AGAP3, FURIN, ADAMTSL4, SLC31A2, KIF1B, GPBAR1, TOB1, RASGEF1B, CD180, NDUFB3, ALS2CL, HYAL3, NSFL1C, NCF4, CMTM2, AIFM3, FGD3, KDM6B, MAPK14, HS3ST3B1, PRSS36, STXBP5, FES, CAMKK1, COQ8B, LRG1, C3orf62, LAP3, LRRC42, MAK, AXIN2, SOS2, ALOX5, TUBA4B, PLXNC1, LRRN2, USP10, ITGAX, LRP1, PLIN4, MPEG1, DHRS12, TMC4, GGH, ASPRV1, CDK5RAP2, TPCN1, HGF, NBEAL2, TBC1D12, CLCN5, MBD6, PYGM, S100A12, BLVRA, ZNF516, HSDL2, EIF2AK2, FKBP5, SDCBP, CCPG1, DNTTIP1, LZTS3, CSGALNACT1, NFIL3, SMPD3, ADCY4, SCARB1, MMP25, CD68, HMGB2, TCF7, KCTD15, SSH2, NFAM1, RAB43, TBC1D9, CFLAR, CD53, ZNF281, ZNF358, MMP9, NECTIN2, RESF1, BCL6, NRROS, SULT1B1, RELL1, SLC49A4, FAM53C, MXD1, KCNJ15, SLC8A1, GBP4, NUDT14, SLC22A1, DNPH1, LY96, ST3GAL4, FPR2, KLHL15, STK32C, SLPI, IL18R1, PGS1, IL17RA, TDP2, RABGEF1, ZDHHC1, TLR5, NDFIP2, ALPK1, CDKN2D, SOCS3, NQO2, CD86, OPLAH, HK2, KLHL8, STXBP3, MEF2A, STK17B, AMN, CD163, DPYD, HLA-DPA1, SYCP2, CCDC126, CYSTM1, ALOX5AP, FLT3LG, KIF27, HAPLN3, RIN1, EIF4EBP1, ARHGAP31, ZNF222, CMTM1, GRB10, NR4A1, CDADC1, UBE2E2, ENDOG, PHTF1, TSPAN2, FPR1, SESN2, GASK1B, UBE2J1, KCTD3, PADI4, GCA, AFDN, CDKL5, AKIRIN2, SBNO2, CHKA, FUCA2, CRISPLD2, FKBP9, TFEC, TTPAL, IL1RAP, YIPF1, FRAT1, SRGAP2C, AP5B1, ERN1, SEMA4D, SARDH, ITM2B, F5, NABP1, KCNMB1, ZNF66, PLXNB2, RFX2, NRDC, TCEA3, CYSLTR2, AGFG1, PARP4, EPB41L2, MYOF, LDHD, TENM1, PLXNA2, ADAM19, SLC16A3, TNFSF14, TSPAN16, GCSAML, MYL9, HBG2, PLXND1, CAMK1D, MBOAT2, CD300C, MIDN, CSGALNACT2, HAL, SLC2A9, LYVE1, CPAMD8, RIN2, ANXA3, ZFHX3, MDM2, GABARAPL1, NRG1, SRGAP2B, B4GALT5, P2RY2, MANSC1, FSD1, VWA8, FCHO2, SORL1, THOC5, IQSEC2, RP2, ZNF429, LRRC70, PKNOX1, SLC22A4, CNEP1R1, ENTPD7, PTEN, GRAMD1A, VNN1, TMEM234, VPS9D1, TMEM119, DOK3, RMI2, UPP1, SLC9D1, FOXP1, TPPP3, KLLN, SPTLC2, NFKBIE, TGFBI, ROCK1, SPRY1, FUT7, KLF4, FBXO33, GPR141, PTPRJ, TLR2, LILRB4, P2RY13, CLMN, NFE2L2, CD36, C17orf107, SEC14L2, ACSL4, RNF175, SLC9A8, FGD2, CHSY1, ALKBH4, ATP11A, TUBA4A, FOLR2, SLC25A44, INSL3, BAHCC1, OSBPL2, CDH26, DISP2, OSM, ASPH, RAB3D, STAT3, STAT5B, COQ10B, LILRB3, CTBS, LMNB1, TPST1, FOS, TLR10, TLR4, SCN1B, IFRD1, TLR1, PRDM5, RAB7A, MOB3C, CYP1B1, DIP2B, SLC11A1, CD28, AZIN1, APOL3, CD93, SRC, QPCT, S1PR3, KLHDC7B, CXCL1, MAPK1, SHROOM1, NRP2, RSPH9, RWDD2A, HLA-DMA, KDM4B, INSR, CPED1, PIEZO1, RCN3, RAB27A, HLA-DMB, CLEC4E, CALM2, ZNF230, TUT7, PLAAT1, OAF, CFAP92, TNFRSF1A, ZBTB46, MSL1, TXN, CEBPB, KMO, PLIN5, ELMO2, PCNX1, IL17RC, FEM1C, SIRPA, LRRN1, SLC37A3, VCPKMT, FXYD6, PLEKHG5, SQLE, ZNF107, VNN2, ZNF799, SCN9A, VSIG4, MAML3, KIAA0040, CCR2, CHRNA10, LAMP2, DAPK2, ACVR1B, USP15, CCDC17, SCNN1A, ZNF445, LCOR, TMEM120A, RGS2, PRKDC, ZNF703, APOBEC3A_B, TET2, ARHGAP19, APH1B, RAB32, DENND10, COL7A1, JPT1, PLXDC2, IFI16, HPGD, GFOD1, TTYH2, GNAQ, CHD7, RASGEF1A, KIT, LIPN, EPAS1, LDLR, SORT1, TRIM25, FAM110B, ARHGAP24, ZNF354A, MTARC1, CD59, NAGA, B4GALT4, RBM47, TMEM165, AKR1A1, BCL2A1, GNA11, TMX4, PGGHG, AMN1, SYNPO, TXNIP, ARLN, NUDT5, ST6GALNAC3, PACSIN2, ADM, CPNE5, PISD, CNTNAP3, PTPRS, RBPJ, BCL3, RBP5, RASSF2, KPNA2, HIPK3, CD58, TRIQK, TMEM185B, TSC22D3, CAB39, PHF21A, SUSD2, PPP4R2, CCDC88A, HLA-DQB1, CBX8, PROK2, KIAA0825, GSTO2, SUSD4, STX3, ITLN1, RUSC2, VSTM1, ABCG1, CDC123, OSTF1, IFNGR1, HLA-DRA, TAF7, TNFRSF10C, CKAP4, FASN, MLLT1, TIAM2, AVIL, CYBC1, H2BC4, ADGRG3, PRUNE2, ABTB1, THBS1, CTDP1, ATP6V1C1, SH3RF1, PREX1, CD83, METAP1D, STK3, CD4, CD33, SELPLG, UBE2D1, ZNF396, ATF5, MYH10, PLBD2, LTB4R, ATG16L2, AGTPBP1, CARD16, SVIL, DSC2, ULK2, SLC22A15, LRP10, ZMYND15, RALGAPA2, ZMPSTE24, GATA2, AKAP13, C1RL, FOSL2, NUMB, IGF1R, IFNAR1, RYBP, ITGAM, FNDC3B, LIN7A, GK, CYP2S1, IL4R, ZNF684, PIP4P2, EXTL3, S100P, SLA, TMCC3, B3GNT5, CD55, RTN3, SOX4, ANGPT1, ZBTB16, ITIH4, PLD4, ENTPD1, SLC68A1, SLC2A3, LRRK2, ITPKC, C1R, MEGF6, KREMEN1, LILRA5, SLF1, PAPLN, NOXA1, ATP9A, ORM1, MAP1LC3B, F2RL1, PXYLP1, PARD6B, CD1C, STK16, SAP30, LPAR2, GCNA, S1PR2, LFNG, SNTB2, EXOC8, ANKRD22, POC1A, ZNF438, IL1R2, SLCO4C1, MSRB1, MLXIP, ARHGAP26, COL8A2, OSBPL9, APMAP, EBLN2, SHISA7, RALB, GPR160, S100A9, PECR, PRMT5, MAN2A2, CEACAM4, ROM1, SIPA1L2, ELL, CAMKK2, ARID5A, RAB36, LY86, TREML2, FLT3, PHETA1, HLX, ECHDC3, IL1R1, PEA15, STOM, TIAM1, NLN, MCL1, MGAM, PEMT, SLC36A1, BASP1, PPP1R3B, ZFYVE16, SHOC1, GAS6, STS, FZD1, SIRPB2, NIBAN1, ENG, RNF149, LOXHD1, ZNF618, NDEL1, FCAR, IGF2R, SAMSN1, CREB5, TMED8, MTCL2, KIAA0232, CD101, CYBB, DICER1, DYSF, TMLHE, VAPA, PSTPIP2, LIMK2, RGS18, DNAJB9, CD300E, GMFG, QTMAN, TNFAIP3, MSL3, ITPRIP, CLEC4D, PRDM1, SERPINA1, RIPOR2, IL5RA, NEDD9, TNPO3, KNDC1, SEPTIN10, DPY19L3, REPS2, ZNF93, RNF24, IER5, CATIP, RYR1, SLC51A, C7orf25, ADAM15, GAB2, AGPAT3, SPATA6, ACSM3, KAT6A, DCP2, MARCO, LHX4, FOXO3, HES4, AIM2, IMPDH1, KLHL2, ZNF746, TG, SLC35E3, CRYBG3, FSCN1, ANKS1A, SLC2A6, SORBS3, OLIG1, FADS1, LXN, CDKN1C, SELL, ABCA1, CST7, SLC12A9, C10orf105, IQGAP1, CXCR1, RNF144B, ATP2B4, GLI1, IQCN, PACSIN1, CDK5R1, MEGF9, GPR27, MCTP2, ITGB7, NRBF2, IMPA2, IRAG1, TLE3, REM2, CCDC71L, GADD45A, P2RX7, ZNF586, MYBPH, LAMB2, NIBAN2, GAS7, PPL, CKB, PPP4R1, DOCK5, SKIL, TGFA, ARHGEF40, ARG1, VSIR, CPVL, STAB1, NAIP, PC, NTNG2, HLA-DPB1, CSF1R, PFKFB3, CC2D2B, AGO4, XPO6, ARHGEF10L, RAB33B, FAM217B, ADGRE2, SLITRK4, MME, MACIR, USB1, JUN, MAP2K6, NLRP6, SLC43A3, UGCG, HBG1, ARSG, KIAA0319L, CHST15, IPMK, SEC61A2, HAUS4, HSPA1A, PFKFB2, TDRD9, SPNS3, SEMA6B, IFT56, FOXP4, S100A11, PER1, SPACA6, KLF7, JUP, TCAIM, DPYSL2, IRAK3, GPR35, PHF13, IRF2BPL, TBKBP1, TMTC1, KLF6, CYP4F22, PLSCR1, HSPA1L, IL18RAP, DLG4, CEP170B, UPF1, SMAP2, CIITA, ASGR1, HERC3, WDFY3, ATP11B, UBE2H, NT5C2, PGD, PPP1CB, GLIS2, SDHAF3, ATF6, RSBN1L, LILRA6, JAK2, IRAK4, CHUK, SIRT5, ERV3-1, MGAM2, ETS2, DHRS9, GLT1D1, HEATR5A, CCNJL, PSD, CYFIP1, TREM1, LMTK1, ERLIN1, RILPL1, S100A10, ZNF629, PNPLA1, ALDH1A1, HMGB3, CDA, RSPH14, RAB44, B3GNT2, ATP2C2, BEND7, ITGA7, ASRGL1, SPOPL, FBXO38, PHC2, KCNJ2, LITAF, HECW2, CNIH4, STIMATE, CAMK1, DUSP1, CXCR2, RNASE6, HSPA1B, MPZL1, KAT8, SKAP2, VASH1, ZNF844, PDZD8, GALNT14, GABRR2, PGLYRP1, HAPSTR1, LPCAT3, S1PR4, SLC5A9, RAB20, CYTIP, SLC19A2, TRIB1, PLBD1, ACSL3, HNMT, CPEB4, APBB1IP, VCAN, PLK3, FGD6, MCEMP1, UBXN2B, SRPK1, PELI3, CEP19, ADAP2, MFN2, ZNF385A, SPATC1, CHIC2, TBC1D30, MKNK1, CASP4, ABHD5, HP, TSPAN4, ZBTB37, BAZ1A, AQP9, SLC46A2, CTSH, FLOT1, PAQR6, PLCL1, CASP5, ERGIC1, TMEM91, RNF146, ITPRID2, HLA-DRB1, OMG, HK3, PEAK3, KDM7A, DGKD, SH3BP5, MTX1, DHRS13, TRIM27, SLC29A1, PPP1R3D, NID1, RASGRP4, HLA-DQA1, PYGL, CMTM6, MSRB3, CREBRF, KNSTRN, PPP1R14B, ALPL, CR1, IL13RA1, EFHC2, NATD1, INKA2, MXD3, RAB34, CCND3, GPR162, WSB1, WWC3, TNFAIP6, TTYH3, LAT2, ZNF493, CD200R1, OSBPL1A, TBC1D4, PMAIP1, ORM2, F12, EPB41L3, IL6R, ROPN1L, PJA2, HDAC4, TLR8, FGD4, DGAT2, PCTP, SLC38A7, SRGN, PHACTR1, LSMEM1, S100A8, SHTN1, HIPK1, SLC40A1, NAMPT, MAP3K5, SPATA2L, SLC6A6, SH3GLB1, DNAH17, IL10RB, SLC12A6, DENND3, SRD5A3, ZNF254, NARF, CLK4, TLR6, RPS6KA3, BCAM, MAL, FCGR2A, FADS2, FAR2, ANKRD28, LYZ, CSNK1D, TBC1D8, TPK1, FKBPL, FNIP1, E2F3, MYBPC3, CSF3R, SERPINB1, MPZL3, PRR13, CKLF, ACSL1, RHOG, ELF2, JAK3, PADI2, DST, THBD, QTGAL, TP53I11, MYCL, BTG2, ARID3A, LGALSL, TRAF3, DDX60L, IRF5, NLRP3, MBOAT7, TNF, CTSL, COL9A2, VMP1, CYRIB, FHIP2A, HRH2, SAMD4A, BCLAF3, MTMR3, TM6SF1, RASSF4, ZXDA, MAPKAPK2, ZFP36, IRS2, HEY1, CD74, CTSE, NR1D1, PELI1, BTBD19, TLE1, YOD1, POR, KLF9, CYB561, NME8, ADAM17, CDK18, TMEM260, JDP2, ZNF33A, NLRC4, MSRB2, TRIM22, KBTBD7, PFKFB4, TANC2, CLASP1, SLC37A2, CA4, ZNF776, RFX3, KCNC3, NFE2, ANXA2, CEBPD, RPS6KA4, EVI2B, MTMR11, TSEN34, STEAP4, LINGO3, TBC1D14, MTHFS, MMP17, ATP6V0E1, SLC26A8, TP53INP2, DUSP10, CLEC18A, CYBRD1, BTBD10, CELF2, EXOC6, LRWD1, TTN, JMJD6, BEST1, SCIMP, HILPDA, NDRG2, FHIP1B, RGS12, ZNF552, RGL4, NUDT16, MS4A7, GYG1
Column: 12935_2024_3412_MOESM13_ESM.xls-Table_S1b-Table_S1b_List_of_DEGs_identified_in_paired_comparison_all_subjects_n_1211

Paper: PMC11218110 (part 1 of 3)
